Gene lists read by software from the paper's tables and supplementary files (Rummagene). Names were converted to human gene symbols, whatever the organism studied; row order is not kept.

Genes (7): CD14 CD4 CD5 CD8A ICAM1 ITGB2 NCAM1
Column: 1476-5926-3-S1-S53.nxml--Antigen
Caption: Phenotypical analysis of cellular infiltrates in tumor bearing liverCD5CD4CD8CD14CD56Class IICD54CD18CD11aCD11b

Paper: PMC2409446
